Paper: PMC5300907
Source: Rummagene, which extracts columns of genes from supplementary tables. Genes are given as human symbols even where the study used another organism, and not in the table's order.

Column: mmc6.xlsx-ST6-Unnamed_7
Caption: indicating a shared genetic influence on the two phenotypes (p value HEIDI > 0.05; **Table S6**)  Table S6. Cellular Trait and Molecular Trait Colocalization, Related to Figure 6 and the STAR MethodsSummary statistics from the colocalization analysis using SMR between neutrophil, monocyte and lymphocyte count and molecular QTL in the relevant cell types. For eQTL and sQTL in each of the three cell-types, the columns correspond to Ensembl Gene ID, the corresponding gene name (Gene Name) and information extracted from BioMart regarding the gene type (Gene Type), the Probe ID used in the BLUEPRINT QTL data (Probe ID) and the base-pair location of the probe (Probe bp), the Variant ID found in both the GWAS and BLUEPRINT QTL data (Variant ID), the variant chromosome location (Variant Chr) and base-pair location (Variant bp), the effect allele and baseline allele used in the SMR study (Effect Allele, Baseline Allele), the effect allele frequency (Effect Allele Freq.), the effect size in the GWAS study (Effect GWAS), together with the standard error and p value (SE GWAS, p value GWAS), the effect size in the BLUEPRINT QTL study (Effect QTL), together with the standard error and p value (SE QTL, p value QTL), the effect size in the SMR analysis (Effect SMR), together with the standard error and p value (SE SMR, p value SMR) as well as the p value for the heterogeneity test (p value HEIDI) and the number of variants tested in the heterogeneity test (Variant#). For the hQTL results in each cell-type, the Probe ID denotes the chromosome location as well as the start and end of the H3K4me1 or H3K27ac peak, followed by the probe chromosome location and the Histone Mark ID, which contains the same information as the probe ID. As for the eQTL and sQTL results, the columns correspond to the Variant ID found in both the GWAS and BLUEPRINT QTL data (Variant ID), the variant chromosome location (Variant Chr) and base-pair location (Variant bp), the effect allele and baseline allele used in the SMR study (Effect Allele, Baseline Allele), the effect allele frequency (Effect Allele Freq.), the effect size in the GWAS study (Effect GWAS), together with the standard error and p value (SE GWAS, p value GWAS), the effect size in the BLUEPRINT QTL study (Effect QTL), together with the standard error and p value (SE QTL, p value QTL), the effect size in the SMR analysis (Effect SMR), together with the standard error and p value (SE SMR, p value SMR) as well as the p value for the heterogeneity test (p value HEIDI) and the number of variants tested in the heterogeneity test (Variant#)
Genes (31): PXYLP1, C6orf163, CREB5, TNFRSF10B, BAZ2B, VLDLR, PKNOX1, SLC25A24, SCAP, SAMD15, COQ8A, CBS, RTF1, ITGA4, CHSY1, PSEN2, PRUNE2, ATXN1, NDUFAF1, LYZ, TMED8, NCOR1, ZSCAN16, MYBPC3, YEATS4, AK6, ATF6B, ZKSCAN4, MS4A6E, FHIP1A, DEF6

Column: mmc6.xlsx-ST6-Unnamed_8
Genes (31): C6orf163, SAMD15, TNFRSF10B, YEATS4, COQ8A, PXYLP1, CHSY1, NDUFAF1, ZKSCAN4, SLC25A24, TMED8, NCOR1, CREB5, MYBPC3, TAF9, MS4A6E, VLDLR, LYZ, FHIP1A, PSEN2, ATF6B, PRUNE2, CBS, BAZ2B, RTF1, ZSCAN16, PKNOX1, ITGA4, ATXN1, DEF6, SCAP

Column: mmc6.xlsx-ST6-Unnamed_29
Genes (32): TMEM121B, TRIM37, SLC22A5, GABBR1, EFCAB5, LSP1, TIGD6, SSH2, SELL, KSR1, PSMD3, PNKD, HBS1L, PDGFRB, LRRC25, UBE2E3, RETREG2, CD52, NOL4L, LRRC8B, P4HA2, ARVCF, MAP3K5, GCNT2, MARK3, ZYG11B, CLMB, IL6ST, ULK3, JAZF1, CMKLR1, ADSS2

Column: mmc6.xlsx-ST6-Unnamed_30
Genes (34): TRIM37, CLMB, TADA2A, EFCAB5, P4HA2, ULK3, PDGFRB, SSH2, LRRC8B, IL6ST, KSR1, GABBR1, HBS1L, UBE2E3, RETREG2, LRRC25, CMKLR1, ADSS2, DUSP14, ARVCF, SELL, MAP3K5, MARK3, PSMD3, JAZF1, CD52, GCNT2, TMEM121B, ZYG11B, NOL4L, LSP1, TIGD6, PNKD, SLC22A5

Column: mmc6.xlsx-ST6-Unnamed_51
Genes (30): CAMK4, PTPRJ, MINK1, XBP1, MANBA, CASP8, ANTXR2, NLRC5, TEF, L3MBTL3, ITGB6, NPIPB13, IKZF3, ZNF664, MAPKAPK5, BACH2, FAM32A, NAA25, BBC3, ZBTB38, CTSK, ZC2HC1A, TLE4, ELF1, RBMS1, RERE, IQGAP1, NPIPB12, NPIPB11, JAZF1

Column: mmc6.xlsx-ST6-Unnamed_52
Genes (30): MINK1, ELF1, PTPRJ, L3MBTL3, CTSK, TEF, ANTXR2, TLE4, RBMS1, ZBTB38, NLRC5, TADA2A, CASP8, BACH2, ITGB6, JAZF1, NAA25, MANBA, NPIPB11, IQGAP1, ZNF664, ZC2HC1A, CAMK4, RERE, IKZF3, XBP1, BBC3, FAM32A, H4C13, MAPKAPK5

Column: mmc6.xlsx-ST6-Unnamed_95; mmc6.xlsx-ST6-Unnamed_96
Genes (5): CD46, SLC22A4, BTN3A3, UBXN11, EVI5

Column: mmc6.xlsx-ST6-Unnamed_118
Genes (7): GSDMB, HLA-G, ARRB2, RBMS1, ARHGAP15, ZBTB1, LY9

Column: mmc4.xlsx-ST4-Unnamed_27
Caption: a sentinel variant (between-sentinel pairwise LD r2 < 0.8) (Figure 2; Tables S3 and **S4**)  Table S4. Summary of Associated Variants and Their Consequences, Related to Figures 3, 4, and 5 and the STAR MethodsSummary statistics and annotations for each conditionally significant variant. Each row corresponds to a variant-trait association. Effect size estimates, standard errors, p values and -log10 (p values) from the univariable meta-analysis are given for each of the 6,736 variant-index associations, ordered by chromosome and position (all coordinates are with respect to GRCh37) as well as summary statistics from the conditional analyses. All effect size estimates (given as per-standard deviation changes) and allele frequencies correspond to additive models. The REF allele is the baseline allele and ALT allele the effect allele. For variants with ancestral allele annotations, the ancestral allele and derived allele frequency are given. Further variant annotation is provided using the Ensembl Variant Effect Predictor using the “most severe” option (McLaren et al., 2016). Genes, in which we identify variants, known to cause relevant rare diseases from the ClinVar database are also provided
Genes (1281): NOL4L, ISM2, RNF39, AKAP13, MSI2, ATG101, ANKRD11, MITF, USP4, PAQR8, WNT7B, ZNF365, KDM4B, P2RX3, BAZ1A, SPRED2, GGT5, FUT7, SCD5, JPH2, THADA, RAB11A, FGFRL1, CRBN, WBP2NL, ADAMTS4, DIP2B, TEX9, NKD2, STX7, LIMK2, COQ8A, FBXO7, PEX12, GCDH, ATRN, CASP8, FERMT3, STIM1, SLC41A1, EXOC3L4, LRRC25, GLIS3, NOTCH4, TNIK, PDCD5, RAP1GAP, BCL3, RTF1, FUT6, CBFA2T3, RSRP1, TMEM131L, APBB1IP, SESN1, INPP4B, TCF7, SPPL2A, AVL9, CERS6, OR10Z1, PXK, ATR, KLF2, HMGCL, TRMT1, PDGFRB, AZGP1, ETS1, FOXP1, SMAD7, BBOF1, RAVER2, ARID5B, IL2RB, ITGA4, CBL, TNFSF10, GCSAML, CACNA1C, ZMAT3, TSPO, GOLPH3L, NDOR1, EWSR1, C11orf21, DNM3, TXK, TBC1D22B, GRB10, BMP7, NFKBIL1, ZC3HC1, SLC24A3, STK36, CMC1, SNAPC4, SVEP1, FCGR3B, NPC1, ITIH3, EIF4A3, SLFN12L, IKZF3, HLA-DQA1, TBC1D4, SBNO1, VARS1, PLAGL1, ARRDC2, TMPRSS6, ZFPM1, ASB2, DNTTIP1, CDC7, TSLP, RTTN, ZYG11A, SH2B3, EGLN1, PNPLA3, TNS3, SMOC1, CD2AP, SLC25A37, ABCC5, PPIF, TNFSF13B, BSN, FLOT2, HHEX, PELO, ABCG4, ELF1, UBE2E3, DIAPH1, ICAM5, ZDHHC19, TLN1, IKZF2, RBBP5, WNK1, BRF1, CCDC69, SMAD3, ANKRD28, DNASE2, RFC1, ZKSCAN8, USP30, RFX6, SLC25A11, RASSF3, ZFAND6, FAM234A, ARIH2, TBC1D14, PRTFDC1, SENP7, ZBTB38, CHAF1A, SLC45A4, SYCE3, GCNT2, GP6, C1orf105, AFF3, COMMD1, BACH2, ULK3, THAP11, ACLY, PKD2L1, DNAJA4, BZW2, CCRL2, GALNT2, CAV1, UNC119B, CILP2, SAE1, CLC, TRIM10, VAV1, CD82, PLA2G15, HECTD4, GLG1, HLX, SPPL3, CSF1R, RSPH6A, WASL, EMID1, UBE2L3, ADCY9, TBCA, JAZF1, SH2D3C, CYP26A1, ZNRF3, KSR1, VIL1, RNF182, TBC1D12, RBM38, GSTA1, FHIP1A, PACSIN2, FARSA, S1PR2, FCHO2, PIBF1, SYMPK, ACTRT3, TMEM120B, MRPS31, ZC3H7B, RNF43, SAMD4A, RHBDD2, GPRC5A, CNTN2, TCF25, TRABD, MICB, EML6, ACTN1, NPAT, PIGV, SEC31A, SPPL2C, PXYLP1, RMND5A, TNS1, PLS1, SCD, RIMKLB, PIK3R1, SKP2, TMEM116, HSD17B6, PIM1, HABP2, GLRX5, TAOK1, PLCB3, FCER1G, ITGAD, HFE, MXD1, RERE, ST3GAL5, DCAF5, DNAJC13, PSMB5, TP53, NPRL3, FAM186A, TBPL2, EDNRA, GATA2, UBXN2A, IFRD2, HACD3, HNF4A, EPRS1, PALD1, CHRD, DNAH2, CUL4A, EGF, CPEB4, ASCC2, MCL1, SSH1, RAD50, PLCG2, RRP12, USF2, BAK1, CX3CR1, FBLN1, ALOX15, PROX1, POGLUT3, GNG12, CYRIB, INPP5D, PRSS33, NUDC, SAMD14, PICALM, DNAJC24, ELMO1, FOXK2, KLF16, TUBD1, PSMB9, BLTP3A, SUFU, TNFRSF8, PSD4, ZNF831, ARL15, JAML, FADS2, RIN3, HIC1, RAB29, RANBP10, TLN2, MED20, NFKBIA, FBRSL1, EGLN3, ARVCF, GCKR, VSTM4, GLB1, EIF2AK4, DIP2A, CAPZA1, LRRC47, RABEP1, HSPA4, INPP5B, ABCC4, PPARG, DOCK10, AK3, SEC14L5, FOXO3, PPP1R15A, ABO, MECOM, FLACC1, MATCAP1, PLOD1, BCL2L13, ITPKA, TRRAP, CA1, ABCC1, ZC3H4, BLTP1, NPDC1, PLIN4, NLRC5, STXBP6, VMP1, STMP1, RRM1, CLCN6, NOSTRIN, TRAF1, RUNX1, ATXN1, JAK2, COG6, SLC40A1, IL18RAP, TIRAP, GTF2IRD2, ASAP1, PRKAR1B, TNXB, PFAS, PHETA1, ZBTB25, SYF2, RPAP2, PRORP, PDGFC, BEND3, DRAP1, CCDC92, CLEC4M, YLPM1, BCL2L11, NASP, EXOC2, C20orf203, TREML2, RAI1, ADCY3, MACF1, SPTA1, EIF2AK1, RGS14, DSTYK, AZIN1, MOV10L1, GPR161, CEP85, GPR35, NECTIN2, ABCB6, CTDP1, SIGLEC9, TBC1D1, RREB1, KLF12, KAT7, PXT1, DOCK3, MRPL22, PSG1, ELOB, PURB, TSBP1, SEMA4D, CCR7, SLC35D2, ADGRL4, NT5C2, PTPN22, FBXL19, HELB, RALB, PYCR3, SLC47A1, BCL6, APOC1, GIPR, NDUFS2, KDM6B, IL5RA, ARRB2, MEF2D, MARK4, SLC4A1, ARHGAP45, TMC8, CXCL6, DCAF12, USF1, SHBG, MAP1A, GFI1B, PCBD1, HLA-DRB1, SERPINA1, PLEKHA6, ADGRF5, EHD4, PTTG1IP, AK5, CHEK2, TRANK1, CDH3, ADCY5, PKLR, NRF1, COL4A1, C11orf65, TNFRSF13B, ACVRL1, SWAP70, TIMD4, ZNF652, TNRC6B, FXYD5, BBC3, EFHC1, IKZF1, MYO9B, KALRN, LAMA3, IGF2BP2, KANK2, BPTF, SLC22A23, EPM2A, SYK, ZMIZ2, NEK2, MN1, MYLK2, RASA2, WDR49, MSRA, MIER1, CYP27A1, POP5, PPP5C, PTGES3, HSF2BP, CDC42EP2, CLDN3, KDELR2, SNX24, CNR2, POC1B, PCID2, FOXO1, C12orf43, EHD3, COBLL1, CUBN, FOXS1, ERFE, CDC25B, KLHL10, ENSA, RASL10A, COCH, IP6K3, PSKH1, SLC17A2, SLC35B4, PITPNM2, CHD7, D2HGDH, FBXO46, BCL7A, UNK, CCL24, STRN, PPRC1, ADRB2, PIEZO1, DENND2B, TF, RASGRP4, NAA38, IL6R, P2RY2, KCNN4, HELZ2, RAPSN, RAP1GAP2, CD9, CRKL, NT5C3A, NRG4, SEC14L4, CSF3, ANAPC10, PKN3, ACSL5, CARMIL1, CCND3, TTC39A, SV2C, TSPAN9, XPO1, ARHGAP25, ZNF398, RNF10, VSIR, ZNF785, PTK2, ATP11A, ARID1A, TUBB1, MYO1G, LRRC34, ELL, NFATC2, PLEKHA4, STAB1, MANBA, SIK3, IRAK2, CERS2, NHERF1, GIMAP7, KAT2B, CC2D2A, BCL11A, LTBR, TPM1, NAA25, CTF1, BANK1, PPP1R21, LST1, GMDS, ANK1, SLC29A1, IL17RA, POU5F1, LSM4, OR11L1, IKBKE, CD200, NT5DC2, GP5, DNMT3B, CSF1, SSH2, TRAF3IP3, SOST, POP7, ATP2B4, SERTAD2, TSC22D4, TRMT61A, IL7, TYMS, WIPI2, POMP, USP34, TBX21, LMO2, CPS1, NIN, PIGL, CEP104, HIVEP3, ARHGAP15, PDE5A, EPB41L2, NDUFAF1, HMGB1, USP48, TANGO2, FNDC3B, FLT3, BCL2L1, METAP2, PRELID3B, DDX39B, CDK6, CD151, DPP8, SH2D6, ACVR1B, NFIX, TK1, EPO, ZNHIT3, WDR20, KLF3, GC, S1PR4, HORMAD1, C19orf33, GATA3, PITHD1, GSDMB, GMPR, TFRC, TBC1D8, SLC9A4, PVR, EVI5, SPATA2L, MTMR3, FOXA3, CD36, EPHX3, ARHGEF3, TTC28, ACKR2, SFN, APOBR, NFASC, PIK3CD, ARHGEF40, OSER1, RCN3, DOCK8, TSPOAP1, TLE4, JMJD1C, TRIM40, PIGQ, HORMAD2, ZNF217, GNA12, MEAK7, DAPK2, ISG20L2, SEC16A, HGFAC, TFCP2L1, GNB2, MYH9, IRF8, SCGB1C1, NCOA7, SH2D2A, RHCE, RIOK3, ATM, PBX4, EP400, HDAC7, ZNF516, HBM, CCDC18, SRP9, INPP5E, ACKR1, PTPRH, ZNF778, TLK1, SLFN14, C3, REST, SPSB1, ICOSLG, CHD9, SLC39A8, ATXN2, CABLES1, VWA7, PAPLN, CELF1, LEPR, TNFSF14, PLEK2, RAD52, CASS4, SPHK1, ERAL1, CXCL2, NELFCD, AANAT, EXPH5, EHBP1L1, PRKAG2, ZBTB7A, PLCE1, VWF, SLC39A9, PRPF3, ANKRD33B, SCML4, EXOC3, HSCB, TESC, PDS5B, SHARPIN, LSP1, IHO1, ITGB3, TMCC2, RCBTB1, GCC2, DCDC1, ATP8B4, ZPR1, SNX9, TAGLN2, LSR, FAM117A, KDM2A, CD52, ARK2N, NUP160, LYN, CXCL12, TMEM259, NINJ2, USP50, CDH1, CLMP, WNT3, AQP10, NFKB1, RIN2, P4HA2, RPN1, ARHGAP23, MAP3K11, INPP5K, PADI6, PLCL2, RIPOR2, FADS1, SCO2, ERI1, FOSL1, RPS6KA1, PTPRC, ZNF211, TENT5A, N4BP1, PPP1R16A, METRNL, MINK1, GLS, ERF, TENT5C, RPA1, ABHD6, EXOC8, CDX2, ACVR2A, TFDP2, SETD2, FKBP5, TBX6, AP1B1, MLXIPL, CAPN3, NOXRED1, CHSY1, FAM222B, SMG6, ZCWPW1, JADE2, TMBIM1, FCGR2B, PTMA, ICAM1, SBF2, FAM43A, PSMD3, CBX7, SMIM1, RETREG2, SLC12A7, SLC35D1, HDAC9, HBA2, APOE, CRK, MPO, SIGLEC5, IFITM2, H2AZ2, SPAG7, DRG1, MTX1, RUFY4, PLD1, HOXD11, GJB7, ARHGAP42, PACC1, KANSL1, SIPA1, ZYX, RCOR1, PNKD, CHD1, EPB41L5, USP10, ADO, GABBR1, CSF3R, TMC6, THRB, RRP1B, ZMYND8, CXCR2, PIK3R3, MARK3, EPC1, UVRAG, NPHP3, FRMD4A, MAST4, CATSPERB, ANP32B, TERT, STAT3, DENND4A, ATAD2B, XRN2, ZNF101, MYO16, DAP, EXOC3L2, ETV7, LGALS14, ETV1, ST7L, MTPN, KIF1B, AUH, XPO7, CD164, MICA, CD69, MYO1D, NDUFAF6, SP1, RAB10, TRAP1, SNX17, AIMP2, PGS1, RBMS1, SFXN2, TRIM33, SKI, SAV1, BCL2A1, THPO, GSE1, ANTXR2, RBPMS, GRIP1, HLA-C, RGL1, BORCS5, PLCB1, ZFAT, LRCH1, C3AR1, NEK4, CMKLR1, MPHOSPH9, BUD13, PAX8, TUBB2A, VLDLR, EMSY, AP1M2, SSBP3, INO80D, R3HDM4, ANGPT1, NRBF2, NR1H3, ZMIZ1, BRD3, KDM7A, ANKRD55, PCGF3, F2R, ARL17A, CCR3, PHGDH, TMPRSS11E, NCK2, USP3, APOC3, GET1, CDA, CLEC16A, TYK2, UGT8, UBAC2, CLN3, INHBE, SLC7A5, EGLN2, TNIP1, STYXL1, LPO, ZNF324B, WDR36, LYZ, STAT6, NEK8, GRK2, BET1L, RAB5B, HIP1, ANKRD27, ARPC2, LUC7L, NUP210L, ENO1, SLC2A9, CNNM2, SP140, HDGFL2, UGCG, CEBPE, IL1RN, EIF4E3, S1PR1, PLPP3, MCM4, HLA-B, JAK1, DNAJC4, IRS2, HEMGN, KCNS1, GLMN, BAX, CDIPT, ATP1B3, SLC22A16, KEL, ACOXL, ATMIN, SERPINB13, RAC1, CANX, TECPR2, CDC42BPA, SH2B1, AP3D1, TOX2, TRERF1, NOS1AP, KIF3B, NLRP3, DRC12, SERINC1, LIN54, S1PR3, CD200R1, ENDOD1, IRF4, ORMDL3, CAPZA2, PDLIM5, ATG14, CTDSPL2, HBS1L, MAML1, PLEC, RYR1, DDO, SLC2A1, CTSZ, EBF1, ATP5F1B, SPATA33, PTEN, ZDHHC14, PEAR1, SPTB, CAVIN2, TRAF3, SLC36A1, ZNF641, NAV3, PIK3AP1, WDR26, MTDH, IGF1R, ABCA6, IL18R1, PPP1R10, LY9, NPLOC4, SMOX, NKX2-3, SPHK2, MIPOL1, ILKAP, BRD1, AGBL2, CTU2, APOH, ODAD4, LRIG1, PRIM1, CRYBG2, IRAG1, CKAP2L, PLB1, BNIP3L, TBC1D5, CLIC1, SLC44A2, RASIP1, TESK2, LIPA, TCF12, ZNF786, TAL1, AFF1, CAPZB, C4BPA, MAU2, A4GALT, VPS13A, ACSBG1, BAZ2A, TPM3, TRPS1, RCL1, MACROH2A1, USP7, EXOSC9, DUSP14, XRCC2, BCL2, ERG, PDLIM1, AP2B1, TEF, IQGAP2, SHROOM3, EIF2B5, DNMT3A, IL7R, PLCG1, GPX4, MYRF, IFITM3, ITPK1, GRK5, CRAT, FAM219B, BTBD2, PRTN3, PRKCE, IKZF4, LTN1, GKAP1, PRDM16, FLNB, SLC30A10, TRIM58, FAM107B, SNRPA, MXD3, SMG9, HKDC1, CNN2, TFR2, INTU, LARP4B, DYNLL1, SBNO2, ARID3A, ADIPOR1, CA3, CBFB, TNFRSF10C, CABP4, MYO9A, HSF2, RNPEPL1, CCR2, SPATA6L, NFATC1, PAN3, TPM4, DCPS, LNX2, STAT1, BCAS3, AGFG2, CSNK1G2, HYDIN, PABPC1L, IL2RA, MASTL, CD226, GP1BA, TNFRSF11B, LSS, PDIA5, FGD4, ADAP2, IL4R, ABCA7, RNF150, SLC20A2, TET2, STK11, CAMTA1, CIMAP1A, KBTBD2, ESYT2, MAST2, KCNE4, DACH1, MICALL1, NYAP1, PLAUR, RAB11FIP3, MAPK4, DENND2D, ATP13A1, TNPO1, SERPINE2, LPP, CREB5, EPS15L1, LPAR1, NATD1, CYP1A1, CD33, RAD51B, SCAMP2, PAK2, ZBTB16, CFAP251, CEBPD, MIDEAS, CHTF18, CCDC125, TLCD3B, KLHL29, HLA-DQB1, SIDT1, BTG2, CYP1A2, ST3GAL4, RSPO3, LHFPL2, GLRX, NFKBIE, HLA-DPB1, IRF1, NLRP12, VAV2, LDLRAP1, TCF7L2, TRIM5, OTUD4, PLEK, NKG7, ADISSP, PFKM, DOCK7, HLA-A, MFSD2B, DZIP3, SCAMP5, SOX6, CUX1, PPARD, DNAH10, ZNF366, TYMP, C3orf62, RNF145, CCDC27, NRIP1, NDFIP1, FAM114A1, CD300LF, TAOK3, SLC45A3, UBE2O, KLF7, SPIC, SETD1A, ITGAL, SLC25A24, E2F2, USP49, ZFP36L2, SIRPA, EPHB4, ARMC12, ELOVL7, NPEPPS, GLCCI1, MYB, GAS6, LTA, ESR2, EMC8, TNFRSF1A, KLRC1, AKAP10, AKR1A1, AXIN1, NEUROD2, GRTP1, BRAP, WBP1L, IQGAP1, ZNF280D, AHI1, SLC16A10, CHORDC1, CA5A, TNFSF8, PTBP1, ITGA2B, VAMP8, SSBP4, PCIF1, VEGFA, L3MBTL3, BCAS1, BIN2, SPECC1, PROK2, SPINT2, HK1, STON2, ZFPM2

Column: mmc4.xlsx-ST4-Unnamed_28
Genes (1274): CCDC69, BSN, GLMN, AZIN1, PLOD1, ARID5B, FBRSL1, CEP104, SCGB1C1, CNNM2, FADS2, MAPK4, SETD1A, NFKBIA, SETD2, ERFE, IRF8, SLC40A1, USP7, ATR, P2RX3, SPPL3, PEAR1, ZMYND8, NKG7, NDFIP1, SERPINA1, TTC39A, HABP2, PBX4, L3MBTL3, CXCR2, ZC3HC1, AFF1, ETV1, PSKH1, MLXIPL, ERI1, WNK1, PLCL2, CHORDC1, PTMA, AIMP2, NFKBIL1, MPHOSPH9, GALNT2, PLEKHA4, RAP1GAP, RASL10A, BCL11A, TMC8, APOC1, MPO, CHD7, DOCK7, SUFU, MYH9, BAX, TNS1, KAT7, RPS6KA1, TBX6, SOX6, ENDOD1, LRCH1, ADIPOR1, MICB, BCAS1, ZMIZ2, IRF1, PPP1R16A, HMGCL, SMG6, SIGLEC9, HGFAC, ARIH2, CTU2, SLC22A16, DCAF12, DDO, ZNF398, RBPMS, SLC36A1, INPP5E, AZGP1, CKAP2L, TIMD4, HFE, DCDC1, EWSR1, TNS3, EXOC2, POP7, SLC25A11, SPECC1, SLFN14, BACH2, STAT1, ZMIZ1, SEC31A, NLRC5, ITGA2B, ZC3H4, PRKAR1B, MEF2D, GSE1, ANKRD28, TERT, DNTTIP1, RBBP5, EGLN3, SENP7, PTTG1IP, CHRD, TRAF1, AP2B1, ATP8B4, SPSB1, SLC45A4, MAML1, TCF7, THPO, NAA25, CD52, RSPH6A, EP400, NFKBIE, CSF1R, ARHGEF3, SLC39A9, AK5, GPX4, ZDHHC19, CATSPERB, DCPS, PACC1, MRPS31, KLHL29, CEBPD, JAML, IRF4, TRMT1, HORMAD1, EHBP1L1, HEMGN, PLD1, CBFB, PPARD, STAT3, HLA-C, RSRP1, ACTN1, HACD3, SCD, CD82, HLA-B, TSC22D4, FOXS1, BPTF, PVR, CABLES1, BCL6, TMEM259, EDNRA, CNTN2, TECPR2, NKD2, IL4R, LSS, ZNF831, TREML2, CRYBG2, RMND5A, DDX39B, RBM38, BRD3, CHD9, EMID1, GET1, TNFRSF1A, RASA2, H2BC4, SLC4A1, ZNF280D, EXOSC9, N4BP1, ABCC4, BBOF1, SHARPIN, STX7, ARK2N, EXPH5, S1PR3, MEAK7, PIK3CD, D2HGDH, BUD13, CCDC125, NKX2-3, VEGFA, TCF12, ITGA4, CDIPT, GCNT2, SAMD14, MYO16, NELFCD, PEX12, H2AZ2, TP53, RCN3, PRTN3, PSMD3, CHEK2, EML6, LPAR1, RNF182, TRRAP, LTA, MXD1, PELO, DNAH2, UNK, PLCG2, FLT3, NASP, DENND2B, PDGFRB, PDLIM5, SHBG, RGS14, C11orf21, CNN2, NLRP3, ACVRL1, IGF2BP2, PLAGL1, MXD3, LRRC47, GLCCI1, C3, ABCG4, GPRC5A, VAV1, ADRB2, PSMB9, TRIM40, PIBF1, PKD2L1, BRF1, CPS1, MYO1D, TFDP2, LARP4B, PTPRH, TAOK3, HECTD4, NUDC, KANK2, CLN3, TYMS, RCBTB1, ZFPM2, TNFSF14, NCK2, MICA, GLS, ARRB2, FBXO46, ZMAT3, NRF1, CBX7, CCDC27, DNMT3A, LDLRAP1, XPO7, ST3GAL4, MTX1, WDR49, SSH2, SNRPA, ADISSP, GIMAP7, SNAPC4, SV2C, ZNF778, LOC400499, TTC28, DRAP1, BCL2L13, PTK2, PXK, RNF145, PLAUR, POC1B, CXCL2, ZNF211, NHERF1, RNF10, APOBR, MYO1G, ABCB6, PLCG1, NPRL3, TRIM58, HK1, REST, SNX24, AKAP13, RCOR1, RNF43, TNPO1, EIF2AK4, BORCS5, TNFSF10, BMP7, SPPL2A, LSR, MARCHF8, CCR2, EPHX3, SBF2, PYCR3, CARMIL1, DAP, DPP8, DNAJC24, TEF, BET1L, TBCA, PNKD, SEMA4D, SEC14L4, CFAP251, ZNF785, PPIF, RAB5B, SLC17A2, BCL7A, ASAP1, TSLP, GP1BA, CRAT, BLTP1, EPM2A, NAV3, FAM114A1, KDELR2, IL17RA, ARID3A, CIMAP1A, TRAF3IP3, C19orf33, TNFRSF13B, ATP13A1, PITPNM2, PTBP1, LRRC25, RAD50, INPP5B, PIK3R1, KLF2, TRERF1, TESK2, DENND2D, ALOX15, TBC1D1, SAV1, EPHB4, SCD5, PROK2, PNPLA3, MACROH2A1, RHBDD2, ANKRD27, MARCHF7, RSPO3, SFN, SNX17, SPATA2L, SLC16A10, THADA, AVL9, TNFRSF11B, APBB1IP, KLHL10, EGLN1, MYO9A, EIF4A3, HSPA4, TYMP, SOST, RTTN, TNFSF13B, TK1, BCL2L1, DOCK10, ATP1B3, RRP1B, ARHGEF40, BAZ1A, DCAF5, ZBTB38, NEUROD2, CTDP1, PCIF1, BRAP, PAK2, CHSY1, PDLIM1, GRK2, KLRC1, SYMPK, NFASC, RIOK3, PTEN, PTPN22, MYRF, USP30, RALB, FAM222B, UBE2E3, MAST2, ZBTB16, CD200, MTDH, DNMT3B, LRIG1, CDC42EP2, TOX2, MIER1, PLEK2, MAST4, BTBD2, WNT7B, PPP1R15A, RAB11FIP3, SLC44A2, YLPM1, EXOC3, GKAP1, CDX2, ABO, FLNB, FAM117A, VAV2, HLA-DPB1, HHEX, ADAP2, SPINT2, SBNO1, RAPSN, PURB, KDM4B, DSTYK, IKZF3, MYO9B, TRANK1, ZNF516, PIGQ, SLC25A37, FRMD4A, CLEC16A, SMOC1, SMIM1, SLC22A23, TCF25, ATM, EBF1, CX3CR1, ST7L, KLF7, TRAP1, MITF, TCF7L2, OTUD4, PPP1R10, CRK, MOV10L1, SERPINB13, CLDN3, SPTB, HELZ2, SFXN2, PIEZO1, GCDH, SP1, FBXL19, TNRC6B, PLIN4, RAP1GAP2, NPAT, ADGRF5, NT5C3A, TLN1, SIPA1, GMPR, MAU2, LIMK2, GRTP1, ELOB, MN1, APOC3, TMCC2, FKBP5, C20orf203, INO80D, FOXO1, PROX1, CD300LF, HDAC9, PSD4, TNIP1, UGCG, STIM1, XPO1, ARMC12, DAPK2, C3AR1, AP3D1, ARHGAP25, GFI1B, HLA-DQB1, ESYT2, FOXK2, CD2AP, HELB, BAZ2A, RREB1, ADO, FLACC1, SH2B1, HBA2, HLA-A, PAN3, FHIP1A, POMP, NDUFAF1, GRK5, NRIP1, CYP27A1, MAP1A, RASGRP4, SLC7A5, ATRN, PLS1, CHD1, CDC25B, CLEC4M, RETREG2, SPHK1, FAM186A, HSCB, SLC41A1, VLDLR, CAPZB, ATG101, STXBP6, TRIM5, PDIA5, RTF1, C12orf43, ENSA, PCBD1, SLC2A9, C4BPA, ELL, KBTBD2, ELMO1, BCL3, SLC35D2, MTMR3, INTU, STK11, TLCD3B, PIM1, CCRL2, KIF3B, PRTFDC1, RERE, HYDIN, XRN2, SLC20A2, CAV1, KDM2A, ACOXL, ADAMTS4, EGF, CYRIB, IQGAP1, GIPR, CHTF18, TMPRSS11E, ABCC1, GLRX, PFAS, FARSA, RPN1, IHO1, SMAD3, LYN, TENT5C, LUC7L, CLCN6, PDGFC, ATAD2B, LYZ, PLCB3, CASS4, THAP11, DRG1, INPP5D, RYR1, CYP1A1, WNT3, TSBP1, JAK1, SP140, ULK3, MARK4, CDH3, IL18R1, PXYLP1, GABBR1, ASCC2, CYP1A2, MASTL, ATMIN, PACSIN2, VWA7, NUP160, NRBF2, ZBTB7A, TBC1D12, ABCC5, PLB1, TMBIM1, NOXRED1, TSPO, TBC1D5, TBC1D14, MRPL22, FGFRL1, LSP1, ZFAT, ZFP36L2, NEK8, HORMAD2, CEBPE, PRPF3, IKZF2, OR10Z1, RUFY4, ABCA6, ATP5F1B, ASB2, ZBTB25, WBP2NL, PPRC1, ZFPM1, METRNL, GTF2IRD2, GGT5, AP1M2, IRS2, SPAG7, TUBB1, TMPRSS6, ZNF217, BANK1, GPR161, CREB5, SERTAD2, FOXO3, ADCY5, SPRED2, E2F2, CCL24, NOSTRIN, TMEM116, SLC30A10, GCKR, TBC1D8, NUP210L, MSRA, CEP85, R3HDM4, CTSZ, HDGFL2, CMC1, BEND3, PIK3AP1, EIF2B5, CPEB4, DNM3, GLIS3, AQP10, ODAD4, EPB41L2, LOC107986837, JADE2, EIF2AK1, MAP3K11, TLN2, HSF2BP, CC2D2A, MARK3, HBS1L, HSD17B6, PPARG, ATG14, CERS2, ZNF786, GLB1, IP6K3, STRN, CA3, CD200R1, RABEP1, CD226, SMG9, ZNF641, CMKLR1, PRIM1, ZKSCAN8, IRAG1, ATXN1, ADCY9, PFKM, GOLPH3L, METAP2, JMJD1C, STAB1, PRDM16, SYCE3, KLF3, SYF2, TRAF3, CCDC92, EMSY, CD151, EPRS1, ETV7, PHGDH, GC, STYXL1, NOS1AP, PALD1, PPP1R21, PSMB5, FNDC3B, EHD3, CAMTA1, PLCB1, ITPKA, PAQR8, PTPRC, KIF1B, UBXN2A, TLE4, MYB, SLC45A3, USP49, PIGL, NPHP3, CANX, CLC, PLPP3, FAM219B, GSTA1, TLK1, SLFN12L, RANBP10, SEC14L5, CCND3, COBLL1, CD69, INHBE, BRD1, TNXB, GP5, PDS5B, ARHGAP15, ERAL1, MCL1, MICALL1, RIN2, NDUFS2, SPATA6L, TSPOAP1, RFX6, AGBL2, CELF1, INPP5K, MINK1, TBPL2, CTF1, PLEC, DNAJC4, CXCL6, PRKAG2, DNASE2, PCID2, ADGRE5, NINJ2, IRAK2, RHCE, PXT1, WBP1L, COMMD1, ERF, EPS15L1, ABCA7, ACVR1B, VWF, STK36, PAX8, WDR36, EPB41L5, ITIH3, ISG20L2, NPEPPS, ANK1, ZC3H7B, CACNA1C, IL5RA, ETS1, PLEKHA6, THRB, AANAT, APOH, LSM4, EHD4, HLA-DQA1, GRB10, GJB7, NT5DC2, APOE, ACSBG1, SMOX, ICAM5, HMGB1, DNAJC13, SLC9A4, JAZF1, MCM4, AKR1A1, ARID1A, IFRD2, CABP4, ZYX, LIN54, IGF1R, ENO1, ATP11A, SLC24A3, ZFAND6, ACTRT3, CRBN, BNIP3L, TBX21, DIP2B, COCH, XRCC2, VIL1, CDC42BPA, EVI5, IFITM2, P4HA2, USP4, RUNX1, SLC39A8, HLX, TPM4, IFITM3, MTPN, ISM2, CAPZA2, HDAC7, UGT8, NFATC1, CD36, SCAMP5, MANBA, ANGPT1, NRG4, TNFRSF10C, CUX1, DOCK8, GLRX5, RASSF3, PCGF3, GNG12, TESC, PDCD5, CAVIN2, CDK6, CILP2, AKAP10, ZYG11A, AHI1, CERS6, GRIP1, RAI1, LMO2, CSF3R, HNF4A, CYP26A1, TRIM33, WIPI2, CSF3, TYK2, ACVR2A, PITHD1, TPM1, LEPR, IL2RA, LHFPL2, SPPL2C, TXK, ITGAD, GNB2, DIAPH1, PIK3R3, ACSL5, A4GALT, ACKR2, ITPK1, RNPEPL1, ST3GAL5, CLMP, MATCAP1, POP5, LTN1, GAS6, TF, HLA-DRB1, TUBD1, EGLN2, LAMA3, RNF150, SLC35B4, RAD52, GMDS, ANKRD55, TNFRSF8, PICALM, BCAS3, VAMP8, TAOK1, GP6, IKZF4, SPTA1, FCGR3B, PGS1, MED20, EPO, ARPC2, SHROOM3, AUH, BCL2A1, TMEM120B, LRRC34, NLRP12, SBNO2, ANTXR2, CD9, ATXN2, BZW2, IKZF1, VMP1, OR11L1, SKP2, PRELID3B, RNF39, RAB29, TRMT61A, GPR35, POU5F1, RBMS1, MSI2, PRKCE, CD33, USF2, AGFG2, LY9, PAPLN, FOXA3, WDR26, CA5A, USP34, PIGV, RIN3, S1PR2, PLEK, NPLOC4, NAA38, BTG2, NYAP1, UBE2L3, TFR2, KAT2B, SESN1, IL2RB, NEK2, SYK, RCL1, PPP5C, HIC1, TBC1D4, MECOM, AFF3, ORMDL3, ICOSLG, LIPA, SH2D6, ABHD6, DENND4A, LNX2, NT5C2, RAC1, CUBN, HKDC1, RRM1, FAM107B, PHETA1, MYLK2, RIPOR2, SCAMP2, SVEP1, NFIX, MEIOSIN, FOXP1, FBXO7, EPC1, TRABD, SIK3, SNX9, ZPR1, FADS1, NECTIN2, C1orf105, PLA2G15, SLC12A7, AK3, NR1H3, RIMKLB, FCHO2, KCNS1, NDUFAF6, BAK1, TRIM10, CHAF1A, UBAC2, LGALS14, SH2D2A, TET2, ARRDC2, CXCL12, TENT5A, ARVCF, SEC16A, JPH2, CUL4A, SMAD7, TIRAP, SSBP4, NDOR1, DZIP3, TFRC, FGD4, KLF16, FUT6, CDC7, IL7, TMC6, AP1B1, TAGLN2, FCGR2B, CTDSPL2, CBFA2T3, IL7R, SH2B3, FXYD5, FERMT3, CA1, EIF4E3, ANKRD11, USP50, FCER1G, RRP12, GATA2, CCR3, FOSL1, CDH1, KLF12, STAT6, NCOA7, LTBR, ARHGAP45, BBC3, CSF1, SPIC, ANP32B, OSER1, NIN, CCDC18, PTGES3, FBLN1, NFATC2, RAB10, USP10, FUT7, RGL1, BLTP3A, SH2D3C, DRC12, NPC1, UNC119B, HOXD11, SPHK2, CBL, CDA, IL1RN, VPS13A, ADCY3, MACF1, ADGRL4, FAM234A, RPA1, EMC8, USF1, SERPINE2, TANGO2, ARL15, BCL2, KDM6B, HSF2, DOCK3, LST1, KANSL1, WDR20, KDM7A, EFHC1, SLC47A1, VSTM4, RAB11A, TFCP2L1, COQ8A, MIPOL1, UBE2O, PLCE1, WASL, TNFSF8, ANAPC10, NOTCH4, BIN2, ANKRD33B, NFKB1, STON2, PDE5A, EXOC3L4, TEX9, ERG, TUBB2A, RPAP2, RAVER2, ELF1, ILKAP, SCML4, KCNN4, TRPS1, USP48, COG6, SERINC1, SLC35D1, ZDHHC14, HIP1, SKI, SLC25A24, EXOC8, ARL17A, DNAJA4, TAL1, AXIN1, HIVEP3, SIDT1, ZCWPW1, SIRPA, DYNLL1, SLC2A1, TNIK, CRKL, CCR7, BCL2L11, ZNF365, NPDC1, JAK2, TBC1D22B, GNA12, ATP2B4, CAPN3, S1PR1, ZNF101, C3orf62, ACKR1, C11orf65, PKLR, DIP2A, KCNE4, GSDMB, USP3, CNR2, TSPAN9, POGLUT3, GATA3, ITGAL, COL4A1, ZNF652, TMEM131L, RAD51B, CD164, ZNF324B, LPP, PRSS33, STMP1, RASIP1, MIDEAS, VSIR, KSR1, PABPC1L, LPO, RFC1, S1PR4, UVRAG, CASP8, ELOVL7, GLG1, ZNF366, CAPZA1, SRP9, ARHGAP42, SAMD4A, GCSAML, IL6R, SWAP70, FAM43A, NOL4L, MFSD2B, TPM3, KEL, CSNK1G2, P2RY2, SLC29A1, SSBP3, DNAH10, SPATA33, F2R, VARS1, SSH1, HBM, NEK4, SAE1, ACLY, KALRN, PKN3, CLIC1, FLOT2, ICAM1, ESR2, INPP4B, IL18RAP, IQGAP2, GCC2

Column: mmc3.xlsx-ST3-Unnamed_11
Caption: each represented by a sentinel variant (between-sentinel pairwise LD r2 < 0.8) (Figure 2; **Tables S3**)  Table S3. Summary of Associated Loci, Related to Figure 2 and the STAR MethodsInformation about each of the 2,706 loci and their corresponding sentinel variants is given, ordered by chromosome and position (all coordinates are with respect to GRCh37) Locus ID is a unique identifier for each locus comprising the chromosome and an index based on position. The number of conditionally significant variants in each locus is also provided as well as the blood cell indices with which they are conditionally significantly associated and the corresponding blood cell classes. The column “Blood Index Previously Reported to be Associated with Locus” lists the blood cell indices for which a variant in the locus has been previously associated in a GWAS. The unique variant ID is constructed from the chromosome, position and the reference and alternative alleles according to the human genome reference (build 37 coordinates). Where available, the rsID is also given. Loci containing a coding variant in a gene responsible for a rare Mendelian blood-related disorder are annotated with the gene name
Genes (21): BCAM, CD151, SLC29A1, KLF1, HBB, FCGR3B, GP1BB, FUT3, GCNT2, KEL, SMIM1, ITGB3, ABCB6, GP1BA, ICAM4, A4GALT, ITGAM, SLC44A2, ACHE, ITGAL, ACKR1

Column: mmc3.xlsx-ST3-Unnamed_12
Genes (19): MCM4, FCGR3B, GFI1B, PFKM, IL17RA, TNFRSF13B, TYK2, GP1BA, JAK2, PKLR, TMPRSS6, DOCK8, SPTA1, FERMT3, PIEZO1, VWF, GP6, MPO, TMC8
